Gene lists read by software from the paper's tables and supplementary files (Rummagene). Names were converted to human gene symbols, whatever the organism studied; row order is not kept.

Genes (10): CXCL10, EIF2AK2, IFITM1, IFITM3, IRF3, IRF7, ISG15, RIGI, STAT1, TLR3
Column: nihms236305.nxml--Unnamed_0
Caption: of classic anti-viral genes such as IRF7, IFN-β, STAT1, Mx1, OAS-2 and MHC I (**Table I**)  Fold change induction of anti-viral markers relative to mockAnti-viral gene expression in cells treated with RV, UV-RV, and RV + anti-IFN α/β. Intestinal epithelial (HT29) cell monolayers were stimulated with RV and UV-RV (MOI 1), RV (MOI 1) plus Type 1 IFN antibodies (anti-IFN α, anti-IFN β), and mock treatments as described in Figure 5. At 24 hpi, lysates were collected in TRIzol to assess global transcription of genes (Figure 5A), including anti-viral markers of interest as indicated above. mRNA expression of select anti-viral genes was confirmed via qRT-PCR analysis (Figure 5B, C, D, E). Fold induction values greater than standard deviation calculations reflect statistically significant differences from mock (P < 0.05)TLR3Mda-5RIG-IIRF3IRF7IFN-αIFN-βSTAT1Mx1PKROAS-2MHC IIL-8IFITM1IFITM3CXCL10ISG15

Paper: PMC2957552
